Paper: PMC10111806
Gene lists read by software from the paper's tables and supplementary files (Rummagene). Names were converted to human gene symbols, whatever the organism studied; row order is not kept.

Column: 12885_2023_10774_MOESM1_ESM.xlsx-up_H-1_vs_NC-1-Unnamed_15
Caption: MCF-7 cells affected gene expression at mRNA level (Fig. 6A and B, Supplementary materials **1**)  Additional file 1
Genes (2281): A2M, A2ML1, A4GNT, ABCA10, ABCA5, ABCA7, ABCA8, ABCA9, ABCB4, ABCC2, ABCC3, ABCC6, ABCC8, ABCD2, ABCG1, ABHD12B, ABHD4, ABI3BP, ABLIM1, ABLIM2, ABLIM3, ACAD11, ACADL, ACAP1, ACCSL, ACER3, ACKR2, ACOT11, ACP5, ACP6, ACSF2, ACSM3, ACSM5, ACSS1, ACSS2, ACSS3, ACTL6B, ACVR1C, ADA2, ADAM11, ADAM19, ADAM20, ADAM21, ADAMTS10, ADAMTS12, ADAMTS14, ADAMTS4, ADAMTS6, ADAMTSL5, ADAP2, ADCY4, ADCY6, ADCYAP1, ADCYAP1R1, ADD3, ADGB, ADGRB2, ADGRD1, ADGRD2, ADGRE1, ADGRG1, ADGRG3, ADGRG6, ADM, ADM2, ADORA3, ADRA2C, ADRB2, ADSS1, AFAP1, AFAP1L2, AGBL2, AGBL3, AGRP, AIG1, AIM2, AJUBA, AKR1C8, AKR1E2, ALAS2, ALDH1A2, ALDH3A1, ALDOB, ALDOC, ALG1L2, ALOX5, ALPK1, ALS2CL, AMIGO2, AMN1, AMOT, AMT, AMY2B, ANG, ANGPTL1, ANGPTL3, ANGPTL6, ANK3, ANKFN1, ANKRA2, ANKRD20A1, ANKRD34A, ANKRD34B, ANKRD37, ANKRD40CL, ANKRD45, ANKRD6, ANKRD7, ANKZF1, ANO7, ANTXR2, ANXA3, ANXA8, ANXA8L1, AOAH, AP1M2, AP3S2, APBB1, APBB2, APCDD1, APLF, APLN, APOBEC2, APOBEC3F, APOBEC3G, APOBEC3H, APOL3, APOLD1, AQP1, AQP4, AQP9, ARAP2, ARAP3, ARC, ARFGEF3, ARG1, ARHGAP12, ARHGAP25, ARHGAP5, ARHGEF10, ARHGEF37, ARHGEF5, ARID3B, ARL13A, ARL4D, ARMC2, ARMC3, ARMCX2, ARNT2, ARPIN, ARR3, ARRDC3, ARRDC4, ARRDC5, ARSL, ASB12, ASB14, ASCL5, ASNS, ASTN1, ASTN2, ASXL3, ATF3, ATF5, ATOSA, ATOSB, ATP10D, ATP13A4, ATP1B2, ATP2B3, ATP6V1G2, ATP7A, ATP7B, ATP8A1, AWAT1, AXIN2, AXL, AZIN2, B3GAT1, B3GNT3, B3GNT5, BAALC, BABAM2, BACH2, BAIAP2L2, BANK1, BATF2, BBIP1, BBX, BCAS3, BCL2A1, BCL2L10, BCL6B, BCORL1, BDKRB2, BDNF, BEAN1, BEGAIN, BEST1, BFSP1, BGN, BHLHE40, BHMT, BIN2, BIVM, BLNK, BLTP1, BMERB1, BMF, BNIP3, BNIP3L, BNIP5, BOD1L2, BPGM, BPI, BRSK1, BSN, BSPRY, BTBD19, BTBD8, BTLA, BTN2A2, BTN3A1, BTN3A2, BTN3A3, C10orf105, C17orf100, C17orf113, C17orf67, C18orf32, C19orf18, C19orf38, C19orf73, C1QL4, C1QTNF6, C1R, C1RL, C1S, C1orf115, C1orf162, C1orf21, C1orf54, C2, C20orf203, C22orf23, C2orf72, C3AR1, C4BPB, C5AR1, C5AR2, C5orf63, C6orf163, C7orf25, C9orf72, CA11, CA12, CA2, CA3, CA7, CACNA1C, CACNA1E, CACNG4, CACNG5, CACNG8, CADM4, CALB1, CALCOCO1, CALCRL, CALD1, CAMK4, CAMP, CAP2, CAPG, CAPN5, CAPN6, CAPRIN2, CAPS2, CARD10, CARF, CASK, CASP10, CASZ1, CATIP, CATSPER1, CATSPERG, CATSPERT, CAVIN4, CBLB, CBR1, CBX7, CBY3, CCDC102B, CCDC125, CCDC141, CCDC146, CCDC149, CCDC15, CCDC159, CCDC170, CCDC191, CCDC194, CCDC196, CCDC28B, CCDC30, CCDC50, CCDC68, CCDC9B, CCL20, CCL3, CCL3L1, CCL4, CCL4L2, CCL5, CCN1, CCN4, CCN5, CCN6, CCND1, CCNG2, CCNI2, CCNJL, CCR10, CCR3, CCR7, CCRL2, CCSER2, CD101, CD109, CD180, CD1C, CD1E, CD200R1L, CD209, CD24, CD300A, CD300E, CD300LB, CD300LG, CD37, CD52, CD5L, CD6, CD69, CD72, CD74, CD79B, CD82, CD84, CD86, CDA, CDCP1, CDH11, CDH17, CDH23, CDH24, CDH5, CDHR1, CDK18, CDKL5, CDKN1A, CDKN1C, CDKN2B, CDNF, CDRT4, CDX1, CDX2, CEACAM1, CEACAM19, CEACAM21, CEACAM5, CELF5, CEP112, CERCAM, CERS4, CES3, CES4A, CFAP126, CFAP221, CFAP45, CFAP52, CFAP58, CFAP61, CFAP70, CFAP96, CFTR, CHAD, CHD2, CHI3L2, CHL1, CHRDL1, CHRFAM7A, CHRNG, CHST15, CHST6, CHST7, CIART, CIITA, CIMAP2, CIROZ, CKMT1B, CLCNKA, CLDN1, CLDN18, CLDN4, CLDN7, CLDN9, CLEC12A, CLEC12B, CLEC1B, CLEC2B, CLEC2D, CLEC5A, CLEC7A, CLIC2, CLMB, CLMN, CLMP, CLYBL, CMA1, CMKLR1, CMPK2, CMTM8, CNGA1, CNIH3, CNKSR1, CNN3, CNNM1, CNR2, CNRIP1, CNTN1, CNTNAP2, COG6, COL11A1, COL17A1, COL1A1, COL1A2, COL26A1, COL3A1, COL4A1, COL4A2, COL6A1, COL6A2, COL6A3, COL7A1, COLQ, CORIN, CORO2B, CORO6, CPA2, CPEB1, CPED1, CPNE5, CPS1, CR1, CRACD, CRB1, CREBRF, CRIP3, CRIPT, CRLF2, CRMP1, CRYBB1, CRYGN, CRYL1, CRYM, CSF1, CSGALNACT1, CSH2, CSRNP3, CST6, CST7, CTBS, CTCFL, CTSB, CTSE, CTSO, CTSV, CTTNBP2, CTTNBP2NL, CTXND1, CUBN, CUEDC1, CXCL14, CXCL16, CXCL17, CXCL8, CXCR6, CYBRD1, CYFIP2, CYP4V2, CYP4X1, CYP4Z1, CYP8B1, CYRIA, CYSLTR2, CYSTM1, CYTH4, CYTIP, DAB2, DACT1, DAPK1, DAPK2, DBNDD1, DBP, DCST2, DCSTAMP, DCT, DCX, DDIT3, DDIT4, DDIT4L, DDX4, DDX60, DDX60L, DEFB108B, DEGS2, DENND2A, DENND2C, DENND5A, DGCR6, DGKA, DHFR2, DHRS3, DHX58, DISP2, DKK1, DKK2, DKKL1, DLC1, DLEU7, DLG3, DLL1, DMBX1, DMGDH, DMRT2, DMRT3, DMRTA1, DNAH10, DNAH12, DNAH3, DNAH6, DNAH8, DNAI3, DNAI4, DNAI7, DNAJB4, DNAJC12, DNAJC28, DNAJC4, DNAJC5B, DNAL4, DNASE1, DOCK1, DOCK4, DOK5, DOK6, DORIP1, DPEP2, DPP4, DPYSL3, DQX1, DRAXIN, DRC9, DRP2, DSEL, DSG2, DSP, DTWD1, DTX1, DTX3, DUOX1, DUOX2, DUOXA1, DUSP1, DUSP22, DUSP4, DUSP5, DUSP6, DUSP8, DYNC2LI1, DYNLT4, DZIP3, EBF2, EDDM3A, EDDM3B, EDIL3, EFCAB12, EFCAB13, EFCAB7, EFEMP2, EFHB, EFHC1, EFNB2, EFNB3, EFR3B, EGFR, EGLN3, EGR1, EGR2, EGR3, EHD2, EIF2AK2, ELAPOR2, ELAVL3, ELOVL7, EMD, EMP1, ENO2, ENOX1, ENPP3, ENTPD1, ENTPD3, ENTPD8, ENTREP1, EPB41L1, EPB41L5, EPCIP, EPHA4, EPHA7, EPN3, EPO, EPPK1, EPS8, EPSTI1, ERAP2, ERBB2, ERBB3, ERCC6, ERICH4, ERV3-1, ERVH48-1, ESR1, ESRP1, ESRRB, ESRRG, ETFBKMT, EVI2A, EVL, EXD1, EXD3, EXOC6B, EXPH5, EYA4, F11R, F13A1, F2R, F2RL1, F5, F8, FAAH2, FABP6, FABP7, FAM131A, FAM135B, FAM13A, FAM167A, FAM171A2, FAM186A, FAM209B, FAM221B, FAM227A, FAM227B, FAM228A, FAM228B, FAM229B, FAM78B, FAM81B, FAM8A1, FAM9C, FAT4, FBLN1, FBP1, FBXL13, FBXL7, FBXO32, FBXO36, FBXO39, FBXO40, FCAMR, FCER1G, FCER2, FCGR2B, FCGR3A, FCGR3B, FCMR, FCRLB, FER, FERMT2, FFAR4, FGA, FGB, FGD2, FGD4, FGF17, FGF7, FGL2, FGR, FHAD1, FHDC1, FHIT, FHL1, FHL3, FHOD3, FIG4, FILIP1, FKBP1B, FLNA, FLNC, FLOT1, FLRT1, FLT1, FLT4, FMN1, FMNL3, FMO4, FMO5, FNBP1L, FOS, FOSB, FOXA2, FOXO1, FOXO4, FPGT, FPGT-TNNI3K, FPR1, FPR3, FRK, FRMD4A, FRRS1, FSIP2, FTCDNL1, FUCA1, FUNDC1, FUT1, FUT2, FUT3, FUT6, FUT9, FXYD6, FYB1, FYN, FZD7, G0S2, GAB1, GABRA4, GABRG1, GABRQ, GABRR2, GAD1, GADD45G, GAL3ST1, GAL3ST3, GALNT5, GAP43, GARNL3, GARRE1, GASK1B, GATA6, GBE1, GBP2, GBP3, GBP4, GBP5, GCA, GCM1, GCOM1, GDF15, GDPD1, GEM, GFRA2, GFRA3, GGT1, GGT5, GGT7, GGTA1, GIMAP4, GIPR, GJA1, GJB3, GKAP1, GLIPR1L1, GLRA2, GLRX, GM2A, GNAI1, GNAO1, GNG2, GNG4, GNG7, GNRHR, GOLGA6B, GOLGA6L9, GOLGA7B, GPA33, GPATCH2L, GPC5, GPCPD1, GPHA2, GPIHBP1, GPNMB, GPR155, GPR157, GPR162, GPR34, GPR35, GPR61, GPR68, GPRC5C, GPX8, GREB1, GRHL3, GRIA2, GRIA4, GRID1, GRID2IP, GRIK2, GRK1, GRM2, GRM6, GRN, GSDMB, GSDMC, GSTA4, GSTM2, GSTO2, GUCA1B, GUCY1B1, GUCY2F, GULP1, H1-7, H2AB1, H3C6, H4C11, HAS1, HAVCR1, HAVCR2, HBEGF, HDAC11, HDGFL3, HEATR4, HECA, HECW2, HEG1, HEPH, HEPHL1, HES1, HES2, HESX1, HEYL, HGD, HID1, HIGD1C, HJV, HK3, HLA-DMA, HLA-DOA, HLA-DPA1, HLA-DPB1, HLA-DQA1, HLA-DQB1, HLA-DRA, HLA-DRB1, HLA-DRB5, HLA-E, HLA-F, HMCN1, HMGA2, HMGCL, HMGN3, HOMER2, HOMEZ, HOXA1, HOXA3, HOXB9, HPCAL1, HPD, HRC, HRNR, HS3ST5, HSD17B13, HSD17B14, HSD17B6, HSD3B7, HSPA12A, HSPA1B, HSPA2, HSPA6, HSPB7, HSPB8, HSPG2, HTR2A, HVCN1, ICA1, ICAM5, ID1, ID2, ID3, IER2, IER3, IFI16, IFI27, IFI44, IFI44L, IFI6, IFIT1, IFIT1B, IFIT2, IFIT3, IFIT5, IFITM1, IFITM10, IFITM3, IFNK, IFTAP, IGFBP5, IGFL4, IGFLR1, IGSF22, IGSF9, IGSF9B, IL11RA, IL15, IL16, IL17RD, IL1RAP, IL21R, IL23A, IL23R, IL2RG, IL31RA, IL32, IL5, IMPG1, INCA1, INHBC, INHBE, INKA2, INSM1, IQCF6, IQCN, IQSEC1, IQSEC2, IRAK2, IRF2BP2, IRF2BPL, IRF6, IRS4, ISG15, ISG20, ITGA11, ITGA2B, ITGA6, ITGA8, ITGA9, ITGAM, ITGAX, ITGB3, ITGB5, ITGB7, ITIH2, ITM2A, ITM2C, ITPR2, ITPRIPL1, ITPRIPL2, IZUMO1, JAM2, JAML, JHY, JPH2, JPH4, JUN, JUP, KALRN, KANK4, KASH5, KBTBD12, KBTBD3, KCNC1, KCNC4, KCNE1, KCNE3, KCNE4, KCNJ10, KCNK12, KCNMA1, KCNMB4, KCTD19, KCTD7, KDF1, KDM3A, KDM4C, KDM6A, KDM6B, KDM7A, KHDRBS2, KIAA0040, KIAA0408, KIAA0513, KIAA1217, KIAA1614, KIAA1755, KIF13A, KIF13B, KIF16B, KIF1A, KIF5C, KIR2DL4, KIZ, KLF10, KLF12, KLF2, KLF3, KLF8, KLF9, KLHDC1, KLHDC7B, KLHDC8A, KLHDC8B, KLHL1, KLHL24, KLHL3, KLHL30, KLHL33, KLHL38, KLHL6, KLHL9, KLKB1, KLRF1, KLRG1, KRABD2, KRABD5, KREMEN1, KRT18, KRT19, KRT78, KRT8, KRTAP5-9, KSR1, KY, KYNU, LAMA4, LAMC2, LARP6, LASP1NB, LAX1, LBH, LBX2, LCA5, LDAF1, LDHAL6B, LDLRAD2, LDLRAD4, LDOC1, LEFTY1, LEKR1, LGALS3, LGALS3BP, LGALS4, LGI2, LGR5, LIG4, LILRB2, LIMCH1, LIPG, LIPH, LMOD3, LMTK3, LOC102723475, LOXL2, LPAR4, LPAR5, LPO, LPP, LRATD2, LRCH1, LRFN1, LRP1, LRP2BP, LRRC23, LRRC25, LRRC28, LRRC31, LRRC3B, LRRC4B, LRRC53, LRRC63, LRRC75B, LRRIQ3, LRRN2, LRRTM4, LRTM2, LSAMP, LSP1, LTB, LTBP1, LTBP2, LTBP4, LTF, LUZP2, LY6E, LY9, LY96, LYG1, LYLDT1, LYRM9, LYSMD4, LZTS3, M1AP, MAB21L2, MACC1, MACROD2, MAF, MAFA, MAFB, MAFF, MAGED1, MAGED4, MAGIX, MAMLD1, MAMSTR, MAOA, MAOB, MAP1LC3B2, MAP2, MAP3K19, MAP3K7CL, MAP3K9, MAPK13, MAPK8IP2, MARCHF8, MARCO, MAS1, MAST4, MATCAP2, MATN1, MB21D2, MCF2L2, MCHR1, MCOLN3, MDGA1, MEGF10, MEI1, MEIS3, MEOX1, MERTK, MEST, MET, METRNL, METTL27, MFAP4, MGAT3, MID2, MILR1, MIMS2, MINDY2, MIPOL1, MISP3, MITF, MLF1, MLPH, MMP1, MMP12, MMP19, MMP8, MMP9, MMRN1, MMRN2, MOB3B, MOB3C, MOGAT3, MOV10L1, MOXD1, MPIG6B, MPP7, MPZ, MR1, MROH7, MS4A14, MS4A4E, MSH4, MTAP, MTARC2, MTMR1, MTUS1, MUC13, MUC17, MUC19, MUC20, MUC4, MX1, MX2, MXI1, MXRA7, MYCBPAP, MYCN, MYEF2, MYEOV, MYH13, MYH15, MYH7, MYH8, MYL9, MYLIP, MYLK, MYO15A, MYO1A, MYO1B, MYO1E, MYO1G, MYO3A, MYO5B, MYO7B, MYOM1, MYOT, MYOZ1, MYRIP, N4BP2L1, N4BP3, NAA11, NABP1, NANOGP8, NAPSA, NATD1, NBEAL1, NBPF15, NCAN, NCF1, NCKAP1, NCOA3, NDRG1, NDST1, NEBL, NECAB1, NEDD9, NEK3, NELL2, NEO1, NES, NEUROD2, NEUROG1, NFASC, NFIL3, NGEF, NGF, NHLH1, NHLH2, NHS, NHSL2, NINJ1, NIPA1, NIPSNAP3B, NLRC4, NLRP1, NLRP6, NME8, NMRK1, NMUR1, NOG, NOL4, NOVA2, NOX5, NOXA1, NOXRED1, NPAS4, NPC2, NPHP1, NPIPB15, NPIPB6, NPL, NPM2, NPTX1, NR1I3, NR4A1, NR4A2, NRCAM, NRIP3, NRP2, NRXN2, NSUN6, NT5E, NTN1, NTN5, NTNG1, NTNG2, NTPCR, NUDT7, NUGGC, NUPR1, NXNL2, NXPH4, NYAP1, OAS1, OAS2, OAS3, OASL, OCEL1, OCIAD2, OGT, OLAH, OLFM1, OLFM3, OLFML1, OOSP1, OPTN, OR11L1, OR13A1, OR13D1, OR13G1, OR2T8, OR52B2, OR52B6, OR52H1, OR52K1, OR52K2, OR56A4, OR56B4, OR7C1, ORM1, ORM2, OSBPL6, OSCAR, OSCP1, OTOF, OTOGL, P2RX1, P2RX7, P2RY4, P4HA1, P4HA2, PABIR3, PACSIN1, PADI1, PADI2, PAGE2B, PAIP2B, PAK3, PAK6, PALLD, PALM, PAM, PAN2, PAPPA2, PAPSS1, PAQR7, PAQR9, PARM1, PARP12, PARP14, PARP9, PASD1, PATL2, PAX8, PBX1, PCDH1, PCDH10, PCDH12, PCDHAC2, PCDHB10, PCDHB3, PCDHGA1, PCDHGA2, PCDHGA3, PCDHGA4, PCDHGA5, PCDHGA6, PCDHGA7, PCDHGA8, PCDHGA9, PCDHGB2, PCDHGB3, PCDHGB4, PCDHGB5, PCDHGB6, PCED1B, PCLO, PCMTD1, PCNX2, PCOLCE, PCP4, PCP4L1, PCSK1, PDC, PDCD1LG2, PDE6H, PDK1, PDK3, PDPN, PDZD4, PEAK1, PECR, PEG10, PER3, PEX11A, PFKFB1, PFKFB2, PFKFB4, PFN4, PGAM4, PGAP1, PGBD1, PGM5, PGPEP1, PHETA2, PHF11, PHF21A, PHGR1, PHLDA1, PHLDA2, PHOSPHO2, PICK1, PIGR, PIK3IP1, PIK3R6, PILRA, PIP5K1B, PIWIL2, PKD2L1, PKDREJ, PKIA, PKNOX2, PKP3, PLA2G12A, PLA2G2C, PLA2G2F, PLA2G4C, PLA2G4D, PLA2G4E, PLAAT4, PLB1, PLCB4, PLCD4, PLCL1, PLD1, PLD3, PLEKHA4, PLEKHA5, PLEKHA6, PLEKHA8, PLEKHF1, PLEKHG1, PLEKHH2, PLET1, PLIN2, PLN, PLOD2, PLP2, PLPP1, PLPPR4, PLSCR1, PLSCR2, PLVAP, PLXNA2, PLXNB3, PMEL, PNCK, PNISR, PNMA2, PNMA8A, PNOC, POGLUT2, POLR3GL, POPDC3, POU2AF3, POU3F3, POU4F1, POU5F1B, POU6F1, PPARA, PPARD, PPARG, PPEF1, PPEF2, PPFIA2, PPFIA4, PPM1M, PPM1N, PPP1R13B, PPP1R13L, PPP1R16B, PPP1R1C, PPP1R26, PPP1R3B, PPP1R3C, PPP1R3E, PPP1R42, PPP2R5B, PPP3CC, PRAF2, PRAM1, PRCD, PRDM8, PRKAA2, PRKN, PRNP, PROC, PRODH, PROM2, PROX1, PRR33, PRR5L, PRR7, PRSS16, PRSS22, PRSS37, PRSS57, PRSS8, PRUNE2, PSAP, PSD3, PSEN2, PSKH2, PSTPIP2, PTAR1, PTCHD1, PTCRA, PTGR2, PTGS1, PTGS2, PTHLH, PTK6, PTMS, PTN, PTP4A3, PTPDC1, PTPN20, PTPN22, PTPN3, PTPRB, PTPRC, PTPRH, PTPRU, PTPRZ1, PTTG2, PXDN, PXMP4, PXYLP1, PYHIN1, PYROXD2, PZP, RAB11FIP4, RAB25, RAB27B, RAB30, RAB33A, RAB36, RAB37, RAB3C, RAB43, RAB6B, RABGAP1L, RADX, RAG1, RAI14, RAI2, RALGAPA2, RALGPS1, RALGPS2, RAMACL, RAMP2, RAP1GAP, RAP2A, RAPGEF3, RASD1, RASD2, RASGEF1B, RASGEF1C, RASGRP3, RASGRP4, RASIP1, RBFOX1, RBFOX3, RBM20, RBM24, RBMS2, RBMS3, RBP1, RBP2, RBPJL, RBPMS, RCAN3, RDM1, REL, REM2, REPS2, RFESD, RGCC, RGN, RGPD3, RGS1, RGS10, RGS13, RGS16, RGS2, RGS22, RGS3, RGS8, RGS9, RHCE, RHCG, RHEBL1, RHOB, RHOBTB3, RHOQ, RIC3, RIGI, RILPL1, RIMBP2, RIMKLA, RIMKLB, RIMS2, RIMS3, RIN2, RIN3, RIPK4, RIPPLY1, RNASE10, RNASE6, RNASE8, RND3, RNF112, RNF122, RNF144B, RNF150, RNF180, RNF212, RNF212B, RNF43, RNLS, ROBO2, ROBO3, ROPN1B, ROR1, RORA, ROS1, RPS6KA2, RRAGB, RRAGD, RRAS, RSAD2, RSPH3, RSPO3, RTL8A, RTN2, RTN4RL1, RTP4, RUFY3, RUFY4, RWDD2A, S100A10, S100A16, S100A3, S100P, S1PR5, SACK1A, SACK1F, SALL1, SALL4, SAMD14, SAMD8, SAMD9, SAMD9L, SAMTOR, SASH3, SAT1, SAT2, SAXO1, SAXO2, SAXO4, SBF2, SCAND3, SCAPER, SCARA3, SCARA5, SCG2, SCG5, SCIMP, SCIN, SCN3A, SCN4B, SCN5A, SCRG1, SCTR, SCUBE2, SDC1, SDC3, SDCCAG8, SDHAF3, SDR42E2, SEC14L3, SEC31B, SECISBP2L, SELENBP1, SELENOM, SEMA3A, SEMA3B, SEMA4F, SEMA5B, SEMA6D, SENP7, SEPTIN1, SERINC5, SERP2, SERPINA1, SERPINB10, SERPINB2, SERPINE1, SERPINE2, SERPINF1, SERPINI1, SERTAD4, SETBP1, SGCD, SGIP1, SGK1, SGK2, SGSH, SH2D3C, SH2D4B, SH2D7, SH3BP4, SH3PXD2B, SH3RF3, SHB, SHC2, SHC3, SHE, SHFL, SHISA4, SHOC1, SHROOM4, SIDT1, SIGLEC1, SIGLEC12, SIGLEC15, SIGLEC6, SIM1, SIPA1L2, SIRT5, SIX4, SKAP1, SKIDA1, SLAMF1, SLAMF6, SLC11A1, SLC12A1, SLC12A3, SLC12A8, SLC14A1, SLC14A2, SLC16A11, SLC16A2, SLC16A5, SLC16A8, SLC17A6, SLC17A7, SLC17A8, SLC1A3, SLC22A7, SLC24A2, SLC24A4, SLC25A27, SLC25A48, SLC26A7, SLC27A6, SLC28A3, SLC2A14, SLC2A3, SLC30A4, SLC35D2, SLC35G2, SLC37A2, SLC38A4, SLC3A1, SLC41A2, SLC43A2, SLC44A2, SLC44A5, SLC46A2, SLC46A3, SLC4A10, SLC4A3, SLC4A4, SLC4A8, SLC5A3, SLC6A15, SLC6A16, SLC6A6, SLC6A8, SLC9A7, SLC9A9, SLC9B1, SLC9C2, SLCO4C1, SLFN13, SLFN5, SLITRK5, SMAGP, SMARCA1, SMC1B, SMIM10L2A, SMIM10L2B, SMIM14, SMIM3, SMIM38, SMOX, SMPDL3B, SMTNL1, SNAP25, SNAP91, SNX24, SNX25, SNX7, SOCS1, SOCS3, SOHLH2, SORBS1, SORCS2, SOS2, SOWAHA, SOWAHB, SOWAHC, SOX10, SOX11, SOX13, SOX2, SOX9, SP110, SP140, SP140L, SP5, SP7, SPARCL1, SPATA1, SPATA12, SPATA31F1, SPATA31F3, SPATA32, SPATA45, SPATA6, SPATA9, SPDYE3, SPEF2, SPHK1, SPIN2A, SPIN3, SPINK9, SPMIP2, SPOCD1, SPOCK1, SPON1, SPP1, SPRED1, SPRY1, SPSB1, SPTBN4, SPTLC3, SPX, SRC, SRCIN1, SRGAP1, SRGAP3, SSBP2, SSC5D, ST3GAL5, ST6GALNAC2, ST6GALNAC3, ST6GALNAC5, ST8SIA4, ST8SIA6, STAG3, STAP1, STAP2, STARD4, STARD5, STARD9, STAT2, STAT4, STC1, STC2, STK33, STK38L, STMN2, STPG1, STPG2, STRA6, STRC, STX11, STX17, STX1A, STX1B, STX2, STX7, STXBP1, STYXL2, SUCNR1, SUGCT, SULF2, SULT1A1, SULT1B1, SULT2B1, SUPT4H1, SV2B, SWSAP1, SWT1, SYCP2L, SYF2, SYN3, SYNGR1, SYNJ2BP, SYNPO2, SYT11, SYT13, SYT14, SYT17, SYTL2, SYTL3, SYTL5, TACSTD2, TAGLN, TAGLN3, TANC2, TAS2R3, TAS2R41, TAS2R5, TAS2R60, TBC1D10A, TBC1D10C, TBC1D19, TBC1D30, TBC1D3F, TBC1D4, TBC1D8B, TBX15, TBX4, TBXAS1, TC2N, TCAF2, TCEA3, TCF24, TCF7L1, TCP11L2, TDRD10, TDRD9, TDRKH, TEDDM1, TEK, TEKT1, TENM1, TENM4, TENT5B, TENT5C, TESPA1, TEX14, TEX50, TF, TFDP2, TFPI, TG, TGFA, TGFB1I1, TGM2, TGM5, THAP2, THSD4, THSD7B, THY1, TIAM1, TIE1, TIGD7, TIMP3, TJP1, TJP3, TKTL1, TLCD2, TLCD3B, TLCD4, TLCD4-RWDD3, TLE6, TLL2, TLR1, TLR10, TLR5, TLR6, TM6SF1, TMC2, TMC3, TMC8, TMCC3, TMCO2, TMEM132B, TMEM139, TMEM144, TMEM150A, TMEM150C, TMEM156, TMEM169, TMEM178A, TMEM178B, TMEM179, TMEM182, TMEM187, TMEM220, TMEM221, TMEM35A, TMEM37, TMEM38A, TMEM45A, TMEM47, TMEM51, TMEM52B, TMEM65, TMEM71, TMEM72, TMEM86A, TMEM8B, TMEM91, TMEM92, TMOD2, TMPRSS11A, TMPRSS11D, TMPRSS13, TMT1A, TNC, TNF, TNFRSF10B, TNFRSF10C, TNFRSF11A, TNFRSF12A, TNFRSF1B, TNFSF15, TNFSF4, TNIK, TNN, TNNI2, TNNI3K, TNS2, TNS4, TNXB, TOM1L1, TOM1L2, TOX2, TPM1, TPP1, TPST1, TPTE2, TRABD2A, TRAF1, TRAF3IP3, TRANK1, TREM1, TREML2, TRIB2, TRIB3, TRIL, TRIM15, TRIM22, TRIM38, TRIM56, TRIM69, TRIM7, TRIM72, TRIM73, TRIM74, TRIO, TRPC1, TRPC5, TRPC5OS, TRPC6, TRPM3, TRPM4, TRPM8, TSBP1, TSC22D3, TSHR, TSHZ3, TSLP, TSPAN10, TSPAN11, TSPAN15, TSPAN18, TSPAN2, TSPAN6, TSPO2, TTBK2, TTC23L, TTC39B, TTC9, TTLL7, TTLL9, TUB, TUBA1A, TUBA4B, TUBB2A, TUBB2B, TUBB8, TUFT1, TULP2, TVP23C, TXLNB, TXNDC8, TXNIP, TYROBP, UACA, UBASH3B, UBE2F, UBE2L6, UBQLNL, UCHL1, UFSP2, ULBP1, ULBP2, ULK2, UNC13A, UNC5B, UNC5CL, UNC80, UPB1, UPK2, UPP1, UQCRHL, USP18, USP27X, USP44, USP6, USP9Y, UST, UTS2, UTS2R, VAMP4, VAMP5, VANGL2, VAT1, VEGFA, VENTX, VEPH1, VIPR2, VPS37D, VSIG10L, VSIG4, VSTM5, VWA1, VWA5A, VWC2L, VWDE, VWF, WASF3, WASHC3, WDR31, WDR93, WFS1, WHRN, WIPF3, WIPI1, WNT10A, WNT11, WNT8B, WWTR1, XAF1, XKR5, XKR9, XKRX, YPEL1, YPEL2, YPEL3, YPEL4, YPEL5, ZBTB20, ZBTB22, ZBTB25, ZBTB37, ZBTB8B, ZC3H6, ZCCHC24, ZCWPW1, ZDHHC15, ZDHHC19, ZFHX4, ZFP14, ZFP2, ZFP28, ZFP3, ZFP36, ZFP36L1, ZFP37, ZFP90, ZFYVE16, ZFYVE28, ZFYVE9, ZKSCAN3, ZKSCAN7, ZMAT1, ZMAT3, ZMYND12, ZMYND8, ZNF117, ZNF155, ZNF160, ZNF226, ZNF233, ZNF248, ZNF25, ZNF257, ZNF284, ZNF287, ZNF300, ZNF302, ZNF311, ZNF320, ZNF322, ZNF345, ZNF347, ZNF382, ZNF385C, ZNF391, ZNF395, ZNF397, ZNF404, ZNF415, ZNF419, ZNF429, ZNF436, ZNF439, ZNF441, ZNF449, ZNF454, ZNF461, ZNF471, ZNF483, ZNF491, ZNF493, ZNF506, ZNF514, ZNF518B, ZNF528, ZNF534, ZNF540, ZNF546, ZNF555, ZNF568, ZNF571, ZNF572, ZNF573, ZNF577, ZNF585B, ZNF594, ZNF595, ZNF606, ZNF607, ZNF608, ZNF610, ZNF613, ZNF616, ZNF630, ZNF660, ZNF665, ZNF667, ZNF674, ZNF699, ZNF70, ZNF701, ZNF703, ZNF726, ZNF732, ZNF737, ZNF774, ZNF793, ZNF816, ZNF829, ZNF83, ZNF846, ZNF853, ZNF862, ZNF880, ZNF90, ZNF93, ZSCAN26, ZSCAN30, ZSCAN31, ZSWIM4, ZSWIM5

Column: 12885_2023_10774_MOESM1_ESM.xlsx-dn_H-1_vs_NC-1-Unnamed_15
Caption: MCF-7 cells affected gene expression at mRNA level (Fig. 6A and B, Supplementary materials **1**)  Additional file 1
Genes (786): AAR2, ABCB1, ABCB10, ABCE1, ABCF2, ABCG8, ACP4, ACTR5, ADAMTS9, ADISSP, ADM5, ADRM1, AEN, AGMAT, AKR1C4, ALDH1A1, ALDH1B1, ALG1, ALG3, ALKAL2, ALOX15, ALYREF, ANAPC11, ANAPC2, ANGPTL4, ANKAR, ANKLE1, AP5Z1, APOD, ARHGEF16, ARHGEF4, ARL16, ARMC5, ARMC6, ARPC1B, ARVCF, ASGR1, ASNSD1, ASPA, ASPNAT, ATAD3A, ATAD3B, ATCAY, ATP1A2, ATP4A, ATP4B, ATP5MC1, ATP6V0B, ATP6V0C, AVEN, AVPR2, B3GALT6, B4GALNT1, B4GALT2, BCCIP, BDH1, BEND3, BEX1, BGLAP, BLACAT1, BMP2, BMP7, BMP8A, BMP8B, BMPR1B, BOLA3, BOP1, BRINP2, BRIX1, BRMS1, BTBD6, BYSL, C12orf43, C14orf132, C19orf85, C1QB, C1QBP, C1orf216, C1orf53, C6orf52, C8orf33, C9orf40, CABP4, CACTIN, CAD, CALR, CAND2, CAPN15, CATSPERQ, CCDC102A, CCDC106, CCDC124, CCDC137, CCDC198, CCDC34, CCDC78, CCDC85B, CCDC86, CCNA1, CCNE1, CCNF, CCT2, CCT3, CCT5, CCT6A, CCT7, CD320, CDC20, CDC25A, CDC45, CDC6, CDK4, CDKL4, CENPM, CENPX, CHADL, CHCHD6, CHD5, CHERP, CHRDL2, CHRNA10, CHST2, CHTF18, CHTF8, CILP2, CLBA1, CLEC14A, CLN6, CLPTM1L, CLUH, CMSS1, CNPPD1, CNTD1, COA7, COMMD4, COMMD9, COMTD1, COQ4, CPNE7, CPTP, CRLF1, CRYBB2, CSE1L, CTHRC1, CTPS1, CTSF, CTU2, CTXN1, CXCL10, CYB561, CYB561D2, CYP26B1, CYP27B1, DARS2, DCN, DCTPP1, DDX21, DDX25, DDX28, DDX39A, DDX49, DDX51, DDX56, DFFB, DHX33, DHX37, DHX9, DKC1, DKK3, DLL4, DMKN, DNAAF5, DNAH11, DNASE1L2, DOHH, DOLK, DOLPP1, DPH2, DPP6, DTYMK, DUS1L, DUS3L, DVL1, DYNC2I2, E2F2, EBNA1BP2, ECHS1, EDARADD, EEF1AKMT4, EEF1D, EEF2KMT, EHD1, EIF3B, EIF4A3, EIF4G1, EIF5A, ELAC2, ELMO3, EMC8, ENDOG, ENTREP3, EPCAM, EPHA10, EPHB4, EPHX3, ERG, ERN2, ESS2, EXOSC2, FAAP100, FABP5, FAHD1, FAM107A, FAM174C, FAM222A, FANCG, FARSA, FASTKD4, FAXDC2, FBXL19, FBXL6, FBXW9, FEM1A, FEN1, FERMT1, FKBP4, FNDC10, FOXG1, FOXRED2, FTCD, FTSJ3, FUZ, FZD9, GABBR2, GADD45GIP1, GAL, GALK1, GALNT16, GALR3, GAR1, GCDH, GDAP1, GEMIN4, GEMIN5, GET3, GFAP, GFER, GFM1, GINS2, GINS3, GJC2, GLRA1, GMPPB, GNG13, GNL3, GOLGA8J, GPAA1, GPR137, GPR156, GPR83, GPRC5A, GPRIN1, GPS2, GRIN1, GRWD1, GTF3C6, GTPBP4, GTPBP6, GUCY1A2, GZMH, H2AC18, H2AC4, H2AZ1, HAGHL, HAPLN3, HASPIN, HAUS7, HBA2, HBB, HEATR1, HGH1, HHATL, HHLA2, HMGN2, HNRNPAB, HNRNPL, HPDL, HRAS, HS3ST1, HS3ST3B1, HSD11B1, HSD17B10, HSP90AA1, HSP90AB1, HSPBP1, HSPE1, IFRD2, IGFBP6, IL12A, IL17D, IL20RB, IL7R, ILDR2, IMP4, INSRR, INTS1, IPO13, IPO4, IPO5, ISG20L2, ITPA, JMJD7, JMJD8, JPH3, JTB, KANK3, KAT2A, KBTBD8, KCNG3, KCNJ14, KCNJ9, KCNK10, KCNK2, KCNS2, KHSRP, KIAA1671, KIF12, KIF6, KIF7, KIRREL3, KLF15, KMT5C, KNOP1, KPNB1, KREMEN2, KRT80, L3MBTL2, LAGE3, LANCL2, LETM1, LGALS12, LGR4, LHB, LMF2, LMNB2, LRFN4, LRFN5, LRP1B, LRRC14, LRRC45, LRRC59, LRRD1, LSMEM2, LTV1, LYAR, LYZ, LZTR1, MAG, MAL2, MANEAL, MARS2, MATK, MAZ, MBD3, MCAT, MCM10, MCM2, MCM3, MCM5, MCM6, MCM7, MED10, MEOX2, MEPCE, METRN, METTL1, METTL24, METTL26, MEX3D, MGAT4C, MICOS13, MIIP, MIMS1, MLC1, MMP21, MOK, MRAP, MRM2, MRM3, MRPL12, MRPL15, MRPL20, MRPL24, MRPL27, MRPL38, MRPL4, MRPL41, MRPS12, MRPS16, MRPS2, MRPS26, MRPS28, MRPS7, MRTO4, MS4A2, MT1E, MT1F, MT1G, MTCP1, MTG1, MTHFD1, MYBBP1A, MYBL2, MYLK2, MYO3B, NAA10, NAGPA, NAPRT, NAT14, NAXE, NCAPH2, NCDN, NCLN, NCS1, NDC1, NDN, NDOR1, NDUFAF8, NDUFB7, NEFH, NEURL4, NFKBIB, NHEJ1, NICOL1, NIFK, NIM1K, NIP7, NKAIN3, NME1, NME2, NME3, NOC2L, NOC4L, NOL11, NOL6, NOLC1, NOP16, NOP56, NOTCH3, NOX1, NPAS1, NPM3, NR1H4, NR2C2AP, NT5C, NT5DC2, NTHL1, NTMT1, NUBP2, NUCLEOLIN, NUDT16L1, NXT1, NXT2, ODC1, OGFOD1, OGFOD2, OLR1, OOSP3, ORC1, OVOL3, OXCT2, OXTR, P2RX2, PA2G4, PAICS, PAK4, PALD1, PAM16, PARD3B, PATZ1, PCLAF, PCNT, PCNX3, PCYT2, PDCD11, PDF, PDRG1, PDXP, PEBP1, PELP1, PEMT, PES1, PEX10, PFAS, PGAM5, PGBD5, PHB1, PHEX, PID1, PIERCE1, PIGQ, PIGW, PITX1, PKMYT1, PLAAT3, PLEKHJ1, PLPPR3, PMCH, PMPCA, PODNL1, POLD2, POLDIP2, POLE, POLE3, POLR1A, POLR1B, POLR1G, POLR2L, POLR3B, POLR3H, POMT2, POP1, PPIL1, PPP1R10, PPP1R14B, PPP1R27, PPP1R37, PPP2R2C, PPRC1, PRB1, PRDM11, PRELID1, PRKAG1, PRKDC, PRLHR, PRMT1, PRMT5, PRPF19, PRRT4, PRTN3, PSD2, PSMA7, PSMB3, PSMB5, PSMB6, PSMC3, PSMD11, PSMD2, PSMG3, PTCHD4, PTP4A1, PUF60, PUM3, PUS1, PUS7, PUSL1, PYCR3, QTRT1, RABL6, RAET1E, RAN, RANBP1, RANGAP1, RASGRP2, RAVER1, RBM15B, RCC1, RCC2, RCL1, RECQL4, REEP2, REX1BD, REXO1, REXO4, RHBDL1, RHBDL3, RIBC1, RIC8A, RITA1, RNF26, RNF31, RPP40, RPS17, RPS26, RPUSD1, RPUSD2, RRH, RRP12, RRP1B, RRP7A, RRP9, RRS1, RSPH4A, RTEL1, RUVBL2, S100A1, S100A12, S100A13, S100A8, S100A9, SAC3D1, SACK1E, SACK1G, SAPCD2, SARS2, SCAMP3, SCG3, SCRIB, SDF2L1, SEMA3G, SENP3, SERF1B, SETD1A, SEZ6L, SF3B5, SFXN2, SGPP2, SIGLECL1, SIVA1, SLC19A1, SLC22A31, SLC25A10, SLC25A22, SLC25A33, SLC25A47, SLC26A1, SLC29A4, SLC33A2, SLC35E4, SLC38A5, SLC39A14, SLC39A4, SLC47A1, SLC4A11, SLC4A9, SLC52A2, SLC5A6, SLC6A11, SLC75A1, SLC7A2, SLCO4A1, SLN, SLX1A, SLX9, SMOC1, SMPD4, SMYD2, SMYD5, SNAPC4, SNCAIP, SNRNP25, SNRPB, SPR, SRM, SRRT, SSNA1, SSRP1, STEAP3, STOML2, SULT4A1, SUV39H1, TAC4, TACR1, TAF1C, TALDO1, TARBP2, TBL3, TCEAL6, TCF15, TCOF1, TEDC1, TEDC2, TEKT2, TELO2, TERT, TFAP4, TFB2M, TFRC, THAP7, THOC6, THOP1, TIMM10, TIMM13, TIMM17A, TIMM21, TIMM44, TIMM50, TIMM8A, TIMM8B, TIMP4, TINAGL1, TK1, TM9SF1, TMEM147, TMEM160, TMEM186, TMEM201, TMEM208, TMEM217, TMSB15A, TNFAIP6, TNIP3, TNPO2, TOE1, TOMM22, TOMM40, TONSL, TOP3B, TP53TG5, TPRN, TRAP1, TRAPPC2L, TREM2, TREML1, TRIAP1, TRIM28, TRIM65, TRIP13, TRMT1, TRMT10A, TRMT2A, TRMT61A, TRMU, TRUB2, TSACC, TSNAXIP1, TSR1, TSR3, TSSC4, TTC4, TTLL12, TUBA1C, TUBB6, TUFM, TUSC1, TWNK, TXNDC5, TXNL4B, TYMS, U2AF2, UBIAD1, UBL5, UHRF1, UNC5C, UNG, UPF1, UQCC3, UQCR11, URB2, URM1, UTP15, UTP20, UTP4, VARS1, VARS2, VCX, VPS9D1, WDR18, WDR4, WDR43, WDR46, WDR62, WDR77, WDR90, WNT10B, WNT16, WNT7B, XRCC6, ZBTB2, ZC3H4, ZDHHC12, ZHX1-C8orf76, ZMPSTE24, ZMYND19, ZNF276, ZNF408, ZNF503, ZNF512B, ZNF598, ZNF628, ZNF668, ZNF787, ZNF804A, ZNHIT2, ZNRD2, ZWINT
